Gene lists read by software from the paper's tables and supplementary files (Rummagene). Names were converted to human gene symbols, whatever the organism studied; row order is not kept.

Genes (6): BSG, HK2, PFKM, SLC2A1, ENO1, HK1
Column: JCMM-26-1402-s001.docx-0-Gene
Caption: of the qRT‐PCR data. Primer sequences used in this study are listed in Table **S1**  Supplementary Material  Click here for additional data file

Paper: PMC8899181
